Source: Rummagene, which extracts columns of genes from supplementary tables. Genes are given as human symbols even where the study used another organism, and not in the table's order.

Genes (7): SP1 SP2 SP3 SP4 SP5 SP6 SP7
Column: 122_2025_Article_4825.nxml-Table_1-30_104_of_the_lines_allocated_to_the_FS_designs

Genes (9): SP1 SP2 SP3 SP4 SP5 SP6 SP7 SP8 SP9
Column: 122_2025_4825_MOESM1_ESM.pdf-13-Unnamed_0; 122_2025_4825_MOESM1_ESM.pdf-14-Unnamed_0

Paper: PMC11868319
